Gene lists read by software from the paper's tables and supplementary files (Rummagene). Names were converted to human gene symbols, whatever the organism studied; row order is not kept.

Genes (6): IL6, IL1B, NOS2, TNF, ICAM1, CCL2
Column: i1552-5783-57-6-2584-s02.xlsx-Folha1-Rat_genes_info
Caption: Life Technologies, Carlsbad, CA, USA. Primer-probe assay information and gene information are provided in **Supplementary Table S1**  Click here for additional data file

Paper: PMC4868093
